Paper: PMC11508817
Source: Rummagene, which extracts columns of genes from supplementary tables. Genes are given as human symbols even where the study used another organism, and not in the table's order.

Column: ijms-25-11303.nxml-Table_1-Genes
Genes (9): BBS9, BCR, EPM2A, NKAIN2, PHACTR1, PLIN2, SFI1, SLC30A7, TNNI3K
